Paper: PMC11193704
Source: Rummagene, which extracts columns of genes from supplementary tables. Genes are given as human symbols even where the study used another organism, and not in the table's order.

Column: 12016_2024_Article_8991.nxml-Table_2-Receptor
Genes (7): CCR10 CCR6 CCR7 CCR8 CX3CR1 CXCR2 CXCR3
